Paper: PMC7770115
Gene lists read by software from the paper's tables and supplementary files (Rummagene). Names were converted to human gene symbols, whatever the organism studied; row order is not kept.

Column: fcell-08-592616.nxml--Unnamed_0
Caption: analogy, we observed the same trends in Notch-driven survival, which have been summarized in **Table 7**  The summary of Notch signaling differentiating BC, CC, OV, and ECDLL1DLL3DLL4JAG1JAG2LFNGMFNGRFNGADAM17NOTCH1NOTCH2NOTCH3NOTCH4DVL1DVL2DVL3NUMBNUMBLDTX1DTX2DTX3DTX3LDTX4PSENENPSEN1PSEN2NCSTNAPH1AAPH1BMAML1MAML2MAML3CREBBPEP300KAT2AKAT2BSNW1RBPJLRBPJCTBP1CTBP2HDAC1HDAC2ATXN1ATXN1LCIR1NCOR2HES1HES5HEY1HEY2HEYLPTCRA
Genes (57): ADAM10, ADAM17, APH1A, APH1B, ATXN1, ATXN1L, CIRSR, CREBBP, CTBP1, CTBP2, DLK1, DLL1, DLL3, DLL4, DTX1, DTX2, DTX3, DTX3L, DTX4, DVL1, DVL2, DVL3, EP300, HDAC1, HDAC2, HES1, HES4, HES5, HEY1, HEY2, HEYL, JAG1, JAG2, KAT2A, KAT2B, LFNG, MAML1, MAML2, MAML3, MFNG, NCOR1, NCOR2, NCSTN, NOTCH1, NOTCH2, NOTCH3, NOTCH4, NUMB, NUMBL, PSEN1, PSEN2, PSENEN, PTCRA, RBPJ, RBPJL, RFNG, SNW1

Column: fcell-08-592616.nxml--Gene
Genes (53): ADAM17, APH1A, APH1B, ATXN1, ATXN1L, CIRSR, CREBBP, CTBP1, CTBP2, DLL1, DLL3, DLL4, DTX1, DTX2, DTX3, DTX3L, DTX4, DVL1, DVL2, DVL3, EP300, HDAC1, HDAC2, HES1, HES5, HEY1, HEY2, HEYL, JAG1, JAG2, KAT2A, KAT2B, LFNG, MAML1, MAML2, MAML3, MFNG, NCOR2, NCSTN, NOTCH1, NOTCH2, NOTCH3, NOTCH4, NUMB, NUMBL, PSEN1, PSEN2, PSENEN, PTCRA, RBPJ, RBPJL, RFNG, SNW1
